Paper: PMC10902079
Source: Rummagene, which extracts columns of genes from supplementary tables. Genes are given as human symbols even where the study used another organism, and not in the table's order.

Column: fvets-11-1326519.nxml-Table_3-Unnamed_0
Genes (6): ATP5PF, F2, F3, F5, F7, F8
